Paper: PMC11162504
Gene lists read by software from the paper's tables and supplementary files (Rummagene). Names were converted to human gene symbols, whatever the organism studied; row order is not kept.

Column: 41392_2024_Article_1845.nxml-Table_3-Target
Genes (10): BDNF, CD274, FLT1, HMGB1, ITGAD, MMP9, P2RX3, P2RX4, SCN9A, TRPM8

Column: 41392_2024_Article_1845.nxml-Table_4-Molecule
Genes (10): CACNA1B, CACNA1E, CACNA1G, CNR2, GRM2, KCNQ4, MRGPRX1, P2RX4, SCN9A, TRPV3
